Gene lists read by software from the paper's tables and supplementary files (Rummagene). Names were converted to human gene symbols, whatever the organism studied; row order is not kept.

Genes (45): APOD, ASPN, BPGM, BST2, CCL11, CCN1, CCN2, CHN1, COL10A1, COL12A1, COL8A1, CRABP1, CST1, CTHRC1, CTSK, CXCL1, CXCL14, DIO2, ENTPD1, F2R, F2RL2, HOPX, IFI27, IGF2, IGFBP3, IGFBP5, INHBA, ISM1, ITGBL1, MEST, MMP11, NCOA7, PDPN, PERP, PMEPA1, POSTN, PTGER3, SDC1, SFTPB, SLC6A6, SULF1, TM4SF1, TWIST2, WFDC1, WNT5A
Column: CTM2-15-e70281-s005.xlsx-Table_S4-Table_S4_Top50_Differentially_expressed_genes_of_CAF-C11

Genes (25): ARID1B, AUTS2, CERT1, DOCK8, DPP6, DYRK1A, EEF1A2, GATAD2B, GNB1, GRIN1, HIVEP2, KAT6A, KIF1A, KIRREL3, MBD5, PACS1, PPP2R1A, PPP2R5D, PURA, SETBP1, SETD5, SMARCA4, SOX11, SYNGAP1, ZMYND11
Column: CTM2-15-e70281-s005.xlsx-Table_S5-Unnamed_1

Paper: PMC11955843
